Source: Rummagene, which extracts columns of genes from supplementary tables. Genes are given as human symbols even where the study used another organism, and not in the table's order.

Genes (14): PYGM PFKM SLC2A2 GAA AGL PYGL LAMP2 SLC37A4 GYS2 G6PC1 PHKG2 PHKA2 PHKB GBE1
Column: PJMS-36-290.nxml--Unnamed_2
Caption: of a different enzyme or a transporter, which is encoded by a different gene (**Table-I**)  Classification of GSDs and their associated enzyme deficienciesGenesGYS2G6PCSLC37A4PYGLPHKA2PHKBPHKG2SLC2A2GAALAMP2PYGMPFKMCLAM1AGLGBE1

Paper: PMC6994867
